Paper: PMC7212672 (part 3 of 3)
Gene lists read by software from the paper's tables and supplementary files (Rummagene). Names were converted to human gene symbols, whatever the organism studied; row order is not kept.

Column: 13059_2020_2032_MOESM2_ESM.xlsx-Monocyte-Differentially_expressed_genes_in_prolonged_2_h_storage_of_monocytes
Genes (772): AAMP, ABCA1, ABI3, ABRACL, ACTB, ACTR3, ADA2, ADAM28, ADH5, ADI1, ADISSP, ADM, AGFG1, AGTRAP, AIF1, AKR1A1, ALDH1A1, ALDOA, ALOX5AP, ANAPC11, ANAPC5, ANXA2, ANXA4, ANXA5, AOAH, AP1S2, AP2S1, APIP, APOBEC3A, APRT, ARGLU1, ARHGDIB, ARL4A, ARL4C, ARL6IP5, ARL6IP6, ARMC10, ARPC1B, ARPC2, ARPC3, ARPC4, ARPC5, ARRDC1, ASAH1, ASGR1, ASPH, ATG16L2, ATOX1, ATP13A3, ATP2B1, ATP5F1A, ATP5F1E, ATP5IF1, ATP5MC1, ATP5MC3, ATP5MF, ATP5MK, ATP5PF, ATP6V0E1, ATP6V1B2, ATP6V1C1, ATP6V1D, ATRX, B2M, B3GNT5, B4GALT1, BANF1, BAZ1A, BCL2A1, BHLHE40, BIN1, BIN2, BLOC1S1, BLVRB, BPTF, BRD4, BST2, BTG1, BTK, BZW1, C11orf21, C14orf119, C1orf162, CACNA2D3, CALHM6, CALM1, CALM2, CAMK1, CAP1, CAPG, CAPZA1, CAPZA2, CARD16, CARD19, CARD8, CASP1, CAT, CBR1, CCND3, CCPG1, CCT3, CCT5, CD14, CD164, CD33, CD36, CD47, CD48, CD52, CD63, CD74, CD86, CD9, CDC123, CDK2AP2, CEBPB, CEBPD, CEP170, CFD, CFL1, CFP, CHMP2A, CHMP4A, CHMP4B, CIAO2A, CIB1, CIRBP, CLEC12A, CLEC2B, CLEC4A, CLEC4E, CLEC7A, CLNS1A, CNBP, CNOT1, CNPY3, COA3, COA4, COMMD10, COMMD3, COMMD8, COMT, COPB2, COPE, COPS9, COPZ1, CORO1A, COX14, COX5B, COX6A1, COX6B1, COX6C, COX7C, COXFA4L3, CPEB4, CPPED1, CPVL, CREB5, CREM, CRIPT, CSF1R, CST3, CSTB, CTNNB1, CTSA, CTSC, CTSS, CTSZ, CUTA, CX3CR1, CXCL16, CXCL2, CXCL3, CXCL8, CXCR4, CXXC5, CYB561D2, CYBA, CYBB, CYBC1, DAD1, DBI, DCAF7, DCK, DCXR, DDX17, DECR1, DEF8, DENND10, DHRS3, DHRS4L2, DNMT1, DNPH1, DOCK8, DOK2, DPY30, DPYSL2, DUSP1, DUSP23, DUT, DYNLL1, EAF1, ECH1, ECHDC1, ECHS1, EDF1, EGR1, EHD4, EI24, EIF1, EIF1B, EIF2S1, EIF2S2, EIF4EBP1, EIF5, EMD, EMP3, EPC1, ERAP2, EREG, ERICH1, ERO1A, ETF1, F13A1, FAM110A, FAM174C, FAU, FBP1, FBXL5, FCAR, FCER1G, FCGR3A, FCN1, FES, FGL2, FGR, FIS1, FKBP1A, FKBP3, FLI1, FLNA, FOSL2, FOXO3, FTH1, FTL, FYB1, G0S2, G3BP1, G6PD, GAB2, GABARAPL1, GABARAPL2, GADD45B, GADD45GIP1, GALK1, GAPDH, GAPT, GCA, GDI2, GFUS, GIMAP1, GIMAP2, GIMAP4, GIMAP7, GLIPR1, GLRX, GLUL, GMFG, GNA13, GNA15, GPBAR1, GPCPD1, GPN3, GPR183, GPX1, GRINA, GRN, GSTK1, GSTO1, GSTP1, GTF2H5, GTF3C6, GUK1, H1-0, H1-10, H2AZ1, H3-3B, H4C3, HBEGF, HCK, HCLS1, HHEX, HIF1A, HIKESHI, HIPK3, HK2, HLA-DQB1, HLA-F, HMGA1, HNRNPA2B1, HNRNPK, HSD17B10, HSP90AA1, HSPA1A, HSPA8, HSPD1, HVCN1, ICAM2, ICOSLG, ID2, IDH2, IER3, IER3IP1, IFI16, IFI27L2, IFI35, IFITM10, IFITM2, IFNAR2, IFNGR1, IFNGR2, IGSF6, IL17RA, IMP3, INSIG1, IQGAP2, IRAK1, IRF2, IRF2BP2, IRF3, IRS2, ISG15, ITGAL, ITGB2, ITPA, JAML, JARID2, JOSD2, JTB, JUNB, JUND, KCNE3, KCTD12, KDM3A, KIAA0930, KLF2, KLF3, KRCC1, KYNU, LAMTOR1, LAMTOR2, LAMTOR4, LAPTM5, LAT2, LGALS2, LGALS9, LILRB1, LILRB2, LIMD2, LITAF, LMAN2, LNPEP, LRRK2, LSM5, LSM7, LST1, LTA4H, LTB, LY86, LYL1, LYSMD2, LYST, LYZ, M6PR, MAFB, MAP3K2, MAP3K8, MAPK6, MARCHF1, MARCKSL1, MAT2A, MAT2B, MBNL1, MCL1, MDH1, MEAF6, MEGF9, METRNL, MFSD1, MGAT1, MGAT4A, MGST1, MGST2, MGST3, MICOS10, MICOS13, MIOS, MIS18BP1, MNDA, MOB1A, MPEG1, MPG, MPHOSPH6, MPHOSPH8, MPLKIP, MRPL12, MRPL18, MRPL20, MRPL23, MRPL24, MRPL27, MRPL3, MRPL34, MRPL4, MRPL51, MRPL52, MRPS14, MRPS18C, MRPS26, MRPS28, MRPS34, MRPS5, MS4A6A, MS4A7, MSN, MSRB1, MT-CO1, MT-CO2, MT-CYB, MT-ND2, MT-ND4, MT-ND5, MTCH2, MTIF3, MTLN, MVP, MXI1, MYL12A, MYL6, NAA38, NAAA, NADK, NAGA, NAGK, NAIP, NAMPT, NAPRT, NARS1, NBR1, NCF1, NCF2, NCF4, NDFIP1, NDRG1, NDUFA11, NDUFA12, NDUFA13, NDUFA2, NDUFA3, NDUFA8, NDUFAB1, NDUFAF3, NDUFB10, NDUFB2, NDUFB3, NDUFB5, NDUFB7, NDUFB8, NDUFS3, NDUFS6, NEDD8, NFIL3, NICOL1, NINJ1, NLRP3, NME3, NOP56, NOSIP, NOTCH2, NRIP1, NRROS, NSL1, NT5C, NUCLEOLIN, NUDT16, NUP214, NXT1, OAS1, OAZ1, OAZ2, OSBPL8, OSCAR, OSTC, OSTF1, P2RY13, PAK1, PAK2, PARK7, PARP1, PARVG, PDCD2, PDCD6, PDCD6IP, PDE4DIP, PDHB, PDIA6, PFDN5, PFDN6, PFKFB3, PFN1, PHACTR1, PHB1, PHC2, PHLDA1, PHPT1, PILRA, PIN4, PLAC8, PLAUR, PLIN2, PLSCR1, PLXNC1, PMVK, POLD4, POLE4, POLR2F, POLR2G, POU2F2, PPIA, PPP1CA, PPT1, PRCP, PRDX1, PRDX3, PRDX5, PRELID1, PRKAG2, PRKCB, PRMT2, PSENEN, PSMA2, PSMA4, PSMB10, PSMB2, PSMB5, PSMB8, PSMB9, PSME1, PSME2, PTAFR, PTGES, PTMA, PTP4A1, PTPN6, PTPRC, PYCARD, QSOX1, RAB10, RAB11A, RAB1A, RAB20, RAB4B, RABGAP1L, RAC2, RALBP1, RAN, RANBP1, RASSF4, RBBP4, RBM3, RBPJ, REL, REX1BD, RFLNB, RGCC, RGS18, RGS19, RHOB, RIOK3, RIPK2, RIPOR2, RIT1, RLF, RNASE6, RNASEH2C, RNF13, RNF145, RNF149, RNF167, RNF213, RNH1, RNPEP, ROGDI, ROMO1, RPA3, RPIA, RPL34, RPL35A, RPL39, RPL9, RPN1, RPS27, RPS27L, RPS6KA4, RPS9, RSRP1, RTN4, S100A11, S100A4, S100A6, S100A8, S100A9, S1PR4, SAMD9L, SAMHD1, SAMSN1, SAR1A, SAT1, SCIMP, SCP2, SDC2, SEC62, SELENOF, SELENOH, SELL, SELPLG, SERBP1, SERF2, SERINC3, SERPINA1, SERPINB6, SGK1, SH3BGRL, SKAP2, SKIL, SKP1, SLA, SLC11A1, SLC16A6, SLC25A11, SLC25A37, SLC2A3, SLC43A2, SLC7A7, SMAD3, SMAP2, SMC1A, SMCO4, SMIM14, SMIM30, SMOX, SNAP23, SNAPC1, SNAPIN, SNRNP40, SNRPD2, SNRPD3, SNX10, SNX17, SNX2, SNX3, SOD1, SP110, SPAG9, SPCS1, SPCS2, SPG21, SPN, SPTSSA, SRA1, SRGN, SRI, SRP9, SRSF7, SSB, SSBP1, SSNA1, STK38, STMP1, STX7, SUCLG1, SULT1A1, SUMO2, SYAP1, SYK, SYN1, TALDO1, TBCA, TBCB, TBXAS1, TFDP1, THBD, THBS1, TIMM13, TIMM8B, TIMMDC1, TIMP1, TIPE2, TLE3, TLN1, TMBIM4, TMCO1, TMED10, TMEM147, TMEM14C, TMEM154, TMEM160, TMEM165, TMEM176A, TMEM176B, TMEM205, TMEM230, TMPO, TMSB10, TMSB4X, TMX1, TNFSF10, TNFSF13B, TOMM22, TPR, TRABD, TRADD, TRAPPC1, TRAPPC2L, TRAPPC6A, TREM1, TRIB1, TRMT112, TSC22D3, TSPO, TTC1, TUBA1B, TUFM, TXNDC17, TXNIP, TYMP, TYROBP, UBC, UBE2D1, UBE2D3, UBE2L6, UBL5, UCP2, UGP2, UNC93B1, UPP1, UQCC2, UQCR10, UQCR11, UQCRC1, UTP18, UTRN, VAMP8, VCAN, VEGFA, VMP1, VPS28, VPS29, VPS35, VSIR, WASF2, WTAP, XRCC5, YWHAB, YWHAE, YWHAG, YWHAH, ZBTB43, ZFAND2A, ZFP36L1, ZFP36L2, ZNHIT1

Column: 13059_2020_2032_MOESM2_ESM.xlsx-B-cell-Differentially_expressed_genes_in_prolonged_2_h_storage_of_B-cells
Genes (97): ACTB, ACTR3, ANAPC16, ANXA6, ARHGDIB, ARID5A, ARPC1B, ARPC3, ATP5IF1, ATP6V0E1, ATP6V1G1, B2M, BANK1, C1orf162, CD37, CD52, CD53, CD72, CD74, CD79B, CD83, CIB1, CLIC1, CORO1A, CYBA, DYNLL1, EAF2, ECH1, EIF1, EIF1B, ELF1, EMP3, EVL, EZR, FCER2, FCMR, FCRLA, FTH1, GAPT, GPSM3, GPX1, HLA-DPA1, HLA-DQA1, HLA-DQB1, HLA-DRA, HMGB2, HNRNPA2B1, HVCN1, IFI16, IL2RG, KRAS, LAPTM5, LBH, LSP1, LTB, LY86, MARCHF1, MS4A1, MYL12A, NCF1, NFKBIA, NFKBID, OAZ1, PFN1, PLAC8, POLD4, PPDPF, PPP1CA, PSMB9, PTMA, PTPN6, PTPRCAP, QRSL1, RAC2, RIPOR2, RPL9, S1PR4, SELL, SERF2, SNX2, SNX3, SNX9, SRSF5, STX7, TCL1A, TLR10, TMBIM4, TMSB10, TMSB4X, TRAF3IP3, TRAF4, TRMT112, TSPAN13, UBC, UCP2, VPREB3, ZNF331

Column: 13059_2020_2032_MOESM5_ESM.xlsx-Integrative_ATAC_RNA-Transcription_factor_binding_site_motif_enrichment_analysis_at_sampling_time-sensitive_enhancers
Caption: early stress response genes, such as JUNB and FOSL1 (Fig. 1h and Additional file **5**)  Additional file 5: Table 4. Transcription factor binding site motif enrichment analysis at sampling time-sensitive enhancers
Genes (406): ALX3, ASCL1, ATF4, ATF7, BACH2, BARHL2, BARX1, BATF3, BCL6B, BHLHE22, BHLHE23, BHLHE40, BHLHE41, BSX, CDX1, CDX2, CEBPA, CEBPB, CEBPD, CEBPE, CEBPG, CENPB, CLOCK, CREB1, CREB3, CREB3L1, CTCF, CTCFL, CUX1, CUX2, DBP, DLX6, DMRT3, DUX4, DUXA, E2F1, E2F2, E2F3, E2F4, E2F6, E2F7, E2F8, EBF1, EGR1, EGR2, EGR3, EGR4, EHF, ELF1, ELF3, ELF4, ELF5, ELK1, ELK3, ELK4, EMX1, EMX2, EN1, EN2, EOMES, ERF, ERG, ESR1, ESR2, ESRRB, ESX1, ETS1, ETV1, ETV2, ETV3, ETV4, ETV5, ETV6, EVX1, EVX2, FEV, FIGLA, FLI1, FOS, FOSL1, FOSL2, FOXA1, FOXB1, FOXC1, FOXC2, FOXD1, FOXD2, FOXF2, FOXG1, FOXH1, FOXI1, FOXK1, FOXK2, FOXL1, FOXO3, FOXO4, FOXO6, FOXP1, FOXP2, FOXP3, GATA2, GATA3, GATA5, GATA6, GBX1, GBX2, GCM1, GCM2, GLI2, GLIS1, GLIS2, GLIS3, GMEB2, GRHL1, GRHL2, GSC, GSC2, GSX1, GSX2, HES5, HES7, HESX1, HEY1, HEY2, HIC2, HIF1A, HINFP, HLF, HLTF, HMBOX1, HNF1A, HNF1B, HNF4G, HOXA10, HOXA13, HOXA2, HOXA5, HOXB13, HOXB2, HOXB3, HOXC10, HOXC11, HOXC12, HOXC13, HOXD11, HOXD12, HOXD13, HSF1, HSF2, HSF4, ID4, INSM1, IRF1, IRF2, IRF3, IRF4, IRF5, IRF7, IRF8, IRF9, ISL2, ISX, JDP2, JUN, JUNB, JUND, KLF13, KLF14, KLF16, KLF4, KLF5, KLF9, LBX1, LBX2, LEF1, LHX2, LHX6, LHX9, LIN54, LMX1A, LMX1B, MAFF, MAFG, MAFK, MAX, MEF2A, MEF2B, MEF2C, MEF2D, MEIS1, MEIS2, MEIS3, MEOX1, MEOX2, MGA, MITF, MIXL1, MLX, MLXIPL, MNT, MNX1, MSC, MSX1, MSX2, MTF1, MXI1, MYB, MYBL1, MYBL2, MYC, MYCN, MYF6, MZF1, NEUROD1, NEUROD2, NEUROG2, NFAT5, NFATC1, NFATC2, NFATC3, NFE2, NFIA, NFIC, NFIL3, NFIX, NFKB1, NFKB2, NFYA, NFYB, NHLH1, NKX2-3, NKX2-8, NKX3-2, NKX6-1, NKX6-2, NOTO, NR1H4, NR2C2, NR2F1, NR2F2, NR3C1, NR3C2, NR4A1, NR4A2, NRF1, NRL, OLIG1, OLIG2, OLIG3, ONECUT1, ONECUT2, ONECUT3, OTX1, OTX2, PAX1, PAX3, PAX4, PAX5, PAX7, PAX9, PBX1, PBX2, PBX3, PDX1, PHOX2A, PITX3, PKNOX1, PKNOX2, PLAG1, POU1F1, POU2F1, POU2F2, POU3F1, POU3F2, POU3F3, POU3F4, POU4F1, POU4F2, POU4F3, POU5F1, POU5F1B, POU6F1, POU6F2, PPARG, PRDM1, PROP1, PROX1, PRRX1, RARA, RAX, RAX2, RBPJ, REL, RELA, RELB, REST, RFX2, RFX3, RFX4, RFX5, RHOXF1, RORA, RORB, RORC, RREB1, RUNX1, RUNX2, RUNX3, RXRB, RXRG, SCRT1, SCRT2, SHOX, SIX1, SIX2, SMAD3, SNAI2, SOX10, SOX13, SOX15, SOX21, SOX4, SOX8, SOX9, SP1, SP2, SP3, SP4, SP8, SPDEF, SPI1, SPIB, SPIC, SREBF1, SREBF2, SRF, SRY, STAT1, STAT3, TBP, TBR1, TBX1, TBX15, TBX19, TBX2, TBX20, TBX21, TBX4, TBX5, TBXT, TCF3, TCF4, TCF7L1, TCF7L2, TEAD1, TEAD2, TEAD3, TEAD4, TEF, TFAP2A, TFAP2B, TFAP2C, TFAP4, TFCP2, TFDP1, TFE3, TFEB, TFEC, TGIF1, TGIF2, THAP1, TP53, TP63, TP73, TWIST1, UNCX, USF1, USF2, VAX1, VAX2, VDR, VENTX, VSX1, VSX2, XBP1, YY1, YY2, ZBED1, ZBTB18, ZBTB33, ZBTB7A, ZBTB7B, ZBTB7C, ZEB1, ZIC1, ZIC3, ZIC4, ZNF143, ZNF24, ZNF263, ZNF282, ZNF354C, ZNF384, ZNF410, ZNF740, ZSCAN4
